Paper: PMC11647257
Source: Rummagene, which extracts columns of genes from supplementary tables. Genes are given as human symbols even where the study used another organism, and not in the table's order.

Column: bb-2024-10704.nxml-Table_S1-Gene_symbol
Genes (18): AOC3, C1QBP, CAVIN1, CNN1, DCN, DES, EHD2, FLNC, LGALS1, LUM, MYH11, NAGA, OGN, PGM5, PIGR, PRXL2A, S100P, TAGLN

Column: bb-2024-10704.nxml-Table_S2-Unnamed_1; bb-2024-10704.nxml-Table_S2-Unnamed_5
Genes (13): CAV1, CAVIN1, CNN1, COL1A2, DCN, EGFR, EHD2, FLNC, LUM, MYH11, OGN, TAGLN, TGFB1

Column: bb-2024-10704.nxml-Table_S2-Unnamed_9
Genes (12): CAV1, CAVIN1, COL1A2, DCN, DES, EGFR, FLNC, LGALS1, LUM, MYH11, TAGLN, TGFB1

Column: bb-2024-10704.nxml-Table_S2-Unnamed_13
Genes (12): CAV1, CAVIN1, CNN1, COL1A2, DCN, EGFR, FLNC, LGALS1, LUM, MYH11, TAGLN, TGFB1

Column: bb-2024-10704.nxml-Table_S2-Unnamed_17
Genes (12): CAV1, CAVIN1, CNN1, COL1A2, DCN, DES, EGFR, FLNC, LUM, MYH11, TAGLN, TGFB1

Column: bb-2024-10704.nxml-Table_S2-Unnamed_21
Genes (15): C1QBP, CAV1, CAVIN1, CNN1, COL1A2, DCN, DES, EGFR, EHD2, FLNC, LGALS1, LUM, MYH11, OGN, TAGLN

Column: bb-2024-10704.nxml-Table_S5-Characteristics
Genes (5): C1QBP, CNN1, PIGR, S100P, TAGLN
